Paper: PMC11169116
Gene lists read by software from the paper's tables and supplementary files (Rummagene). Names were converted to human gene symbols, whatever the organism studied; row order is not kept.

Column: 40345_2024_Article_341.nxml-Table_1-Top_gene
Genes (15): TTC39B DNAH14 MTSS1 GRIN2A BMF ELOVL6 TMEM131 RNLS TMEM196 ADGRD1 ALPK1 TNRC6C SLC13A3 FGD4 CSMD2

Column: 40345_2024_Article_341.nxml-Table_2-Gene
Genes (37): ZFP28 CDK3 FAM133B SLC9C2 TMEM196 ELOVL6 CSMD2 TRAF4 OR2AP1 GRIN2A S100A11 TMEM131 SLC13A3 MTSS1 RNLS ADGRD1 RGCC OCSTAMP ZBTB2 MYLK3 FANK1 HDIP1 FGD4 GNG8 TOR1A CHP2 DNAH14 TMEM98 BMF ERVW-1 TYSND1 TTC39B ALPK1 CRYBB3 TNRC6C RBM47 TOR1B

Column: 40345_2024_341_MOESM1_ESM.xlsx-Suppl_Table_2-Unnamed_4
Genes (22): DNAH14 ZBTB2 CRYBB3 CSMD2 CDK3 GRIN2A TNRC6C TTC39B TRAF4 FGD4 ALPK1 OR2AP1 RGCC RNLS SLC13A3 MTSS1 SLC9C2 TMEM196 FANK1 ADGRD1 FAM133B ELOVL6

Column: 40345_2024_341_MOESM1_ESM.xlsx-Suppl_Table_3-Unnamed_4
Genes (22): SLC13A3 TNRC6C ELOVL6 FGD4 CDK3 SLC9C2 RGCC ALPK1 ZFP28 TMEM196 CRYBB3 CSMD2 TTC39B TYSND1 FANK1 ADGRD1 MTSS1 S100A11 ZBTB2 RNLS GRIN2A DNAH14

Column: 40345_2024_341_MOESM1_ESM.xlsx-Suppl_Table_4-Unnamed_4
Genes (19): ZBTB2 TMEM196 FGD4 CRYBB3 ADGRD1 SLC9C2 TTC39B DNAH14 GRIN2A RNLS SLC13A3 MTSS1 ELOVL6 ALPK1 RBM47 CSMD2 TNRC6C TYSND1 TMEM131

Column: 40345_2024_341_MOESM1_ESM.xlsx-Suppl_Table_5-Unnamed_4
Genes (20): ADGRD1 SLC9C2 SLC13A3 TTC39B RNLS ZBTB2 RGCC MTSS1 CSMD2 DNAH14 TNRC6C FANK1 ELOVL6 FGD4 TMEM196 ALPK1 TOR1A GRIN2A OR2AP1 TOR1B

Column: 40345_2024_341_MOESM1_ESM.xlsx-Suppl_Table_6-Unnamed_4
Genes (18): OR2AP1 CSMD2 RNLS GRIN2A TTC39B TMEM98 FGD4 RGCC TRAF4 ADGRD1 CRYBB3 FANK1 TNRC6C SLC9C2 ELOVL6 MTSS1 DNAH14 ALPK1

Column: 40345_2024_341_MOESM1_ESM.xlsx-Suppl_Table_7-Unnamed_4
Genes (20): CSMD2 TMEM131 FGD4 TRAF4 OCSTAMP TMEM98 RNLS TTC39B DNAH14 MTSS1 TMEM196 ELOVL6 BMF ADGRD1 GRIN2A TNRC6C RBM47 OR2AP1 CRYBB3 ALPK1
